Paper: PMC2640357 (part 3 of 10)
Gene lists read by software from the paper's tables and supplementary files (Rummagene). Names were converted to human gene symbols, whatever the organism studied; row order is not kept.

Column: 1471-2105-10-42-S2.xls-Sheet1-exp0_kidney
Genes (1927): EIF2A C1GALT1C1 PIK3R4 TOMM7 KTN1 HOXC6 NUP37 PSMA2 CHIC2 AP3M2 ZFC3H1 DFFA KXD1 ZNF260 RRM2B GNPTG HMG20A ATP1B3 COG1 ZW10 JRKL IQSEC1 FHIP1B SPAG7 NECTIN2 GOLPH3 NPLOC4 SMPD4 DDX47 RPS27 EIF2AK3 PDCD7 TPI1 NAE1 TMEM123 DDX39A NARS1 MORF4L2 IRF2BPL ATP2A2 RPS17 ZBTB2 ILF2 RPS12 ANAPC13 PIAS1 HAUS2 CRIM1 POLR2E NDUFB5 METAP1 LAMTOR1 UBR7 ZCRB1 YY1 ADIPOR2 RAN RANBP6 WSB1 NCSTN TMEM41B MRPS35 MFAP1 ZCCHC8 TM9SF2 ANAPC4 SUPT20H CSRP1 LDHB TPRKB PHF13 TMBIM4 EXTL2 ATP5PF ZNF664 PUM3 RNH1 PPP2R2A FASTKD5 RPL13A PSMA3 GNG5 SEPHS2 COPS7A SELENOS HMGCL PSMB7 GALT TAF11 TMEM184B RBX1 SUMO2 TES ST13 CYB5R1 CIB1 MGRN1 ZNF212 MTMR14 PHKB SSBP1 ERGIC3 HDHD5 SECISBP2 PANK2 HMGN2 PTS COA4 SS18L2 RMDN3 TBL2 CTSL COPS3 FNTA TMEM50A PKIG SERPINB6 ASH2L RNF111 VPS52 NIT1 TAF9 TOP2B PARP4 TIMM8B RRM1 HGS ANKRD10 HDAC3 PRPF39 POLR2C MOB4 CTCF NCOA6 TTLL5 S100A16 ENY2 WDR83OS NDUFA9 NSUN2 KCTD10 PTGES3 PNPT1 C18orf21 METTL22 FOXJ2 TMEM134 CCNDBP1 APMAP YY1AP1 HARS2 C1orf52 RNF40 DNAJC19 TYW1 SEC22B STX8 RTL6 KATNIP ZNF512 RBM7 LARP7 MARCHF5 MANBAL CUL2 CFAP298 PPP4R3B PPP1CC SF3B4 TRIP4 CDIPT VEZF1 CCDC50 MRPL49 RPL9 PABPC1 COMMD3 CNOT2 AMY2B POLR2B PPP1R35 CRADD RAP1A FKBP3 KATNA1 ZDHHC7 VPS36 HSD17B10 TGOLN2 HNRNPA1 CNBP PAXIP1 PMS1 SLC12A7 TSLIG3B TGDS IER3IP1 PTMA PABPC4 ALG6 SNRPG CTDSP1 RAB2B PIP4K2C RICTOR FEZ2 ETFA CCT3 TUBA1B SCNM1 MBTPS1 UBE2I KARS1 NCKIPSD FICD ZMPSTE24 CHORDC1 SNF8 KAT7 ZNF627 NDUFAF1 FXR1 MRPS14 ICMT C6orf120 UBE2Q2 ARFGAP2 RPL35 ATP5F1C RNF139 PNPLA6 INPP5E IARS2 PIH1D1 HSD17B4 SRP14 RAP1B ETFRF1 CASD1 MRPL32 PACSIN2 CBLB PTPN1 RPS15 CIAO2A CHMP4A TIMM10 LAMTOR5 BMS1 SNRPB FIG4 FTL PUF60 UFSP2 ABHD17A KIFBP FMR1 ZNF451 KIF3B NDFIP1 FAM117A THOC1 SRSF5 HADHB EEF1G ATXN2 CABIN1 TMA7 RPLP2 SARAF FIS1 CEBPD NDUFS2 PDCD10 TRAM1 CHRAC1 SND1 SLC41A1 SRSF3 GARRE1 SMNDC1 CCNG1 WASHC5 DENND5A HIF1A ALG5 PDCD5 XRCC5 THUMPD2 SRP54 COG6 SNRNP200 LONP1 NUDT5 ATMIN YIPF1 MYL6 YES1 GCN1 MICOS10 TSNAX DCTN3 RPP25L PARP12 DENND4C ELP4 NUP35 RPS3A LRPPRC ZCCHC3 NUP85 ZNHIT6 RAB21 TAF7 UNC50 NDUFAF2 MUTYH RPL23A PRNP PWP1 MAP1LC3B SLTM INIP MTA3 CNOT11 TCF20 MRPS24 PABPC3 EIF3G RBMX NT5C2 POLR2G COG5 ATP5PO LUC7L3 TFB2M RPS10 ANXA7 RSL24D1 DCK UBE2A SMARCB1 YWHAZ EMC7 MAK16 DNAJA1 TPT1 CRLF3 DHRS1 SSR4 PSME1 IK ACADVL HNRNPM GTF3C3 LGTN RPS29 ACOT13 LZTR1 NOP10 XPO1 PITPNB COPB1 MFF QRICH1 ZSCAN29 ARIH1 EBPL TMEM14C SDF2 DNAJB6 SAP130 ERAL1 MTX1 CLSTN1 NELFB DAD1 ANKRD13A TMEM14A GCSH MYH9 LDHA POLR2K TSG101 RANBP2 RPS19BP1 SRRM2 FTSJ3 RPL3 MMS19 VCP GAPDH RBM23 SCP2 SLC61A1 RELCH CCT4 NARF TRAP1 RHOG GABARAP UPF2 GPN1 RPRD1B CDK5RAP3 AEBP2 RAP2A PRDX3 PRPF18 ZFYVE26 IMMT ELOVL1 SLC35A1 CFDP1 TCEAL9 ERMARD GNL3 NT5C3B MRPL39 MRPL21 RNF135 RPL31 RIN2 CSE1L WDR47 CDKN1B ANKRD49 RPL15 COPS5 RCCD1 DDX1 EIF3K CD2AP DNAJC1 GLO1 F8A1 CENATAC TCF25 YAE1 TOMM20 PDCD2 UBC NUP54 FDPS ATRAID VPS8 EMC4 INTS4 PIGP PDCL3 TENT4A UTP18 RPL34 PCBP1 TMEM263 UBE2D3 WDR70 RTN4 CLIC1 ZNF93 ARMC1 MRPL53 ATP5F1A MAPK6 ZMAT2 MRPS17 ZNF765 NKRF PDIA3 NSA2 NSUN4 GGCT PCED1A SERP1 WDR12 CLTA TUBB ATG4A VMP1 EIF3A RPL30 RPP30 CRAMP1 JAGN1 UBXN2A TMEM50B SYF2 RABGEF1 ARFGAP3 NAT10 EDF1 XPOT PRDX4 DENND10 CASP8AP2 CNOT8 EIF2AK2 UBE4A DEDD2 ERLEC1 CHMP1A YWHAG RAB11FIP5 IDI1 PHF11 MPHOSPH6 ARHGEF18 MYDGF HYPK CCDC43 SMG8 MED17 IBTK UBE2R2 CPSF3 NUP205 NISCH MTPAP ACTR3 BIRC2 LTAP1 MED15 CDKN2AIP CSNK2B RBBP7 SNRNP27 PMF1 NDUFA12 MTCH1 ERBIN RPL5 KDELR2 WBP2 RPL8 OXSM TSC1 RPL27 BCL10 POLR2I ZC3H15 NDUFV1 TUBA1C EIF3M BTF3L4 C19orf53 UXT GPBP1 PSMD2 SYNCRIP SLC25A6 PHC1 MANBA MRPL20 CAMK2G CETN2 THAP7 PRPF8 HMCES NDUFS5 INTS9 CCDC86 ADD1 PROSER1 VDAC3 RTCB THOC7 SYVN1 TBC1D9B NOL11 NOP58 TRIR BRD7 BECN1 MRM2 RPS11 MSN EIF2B2 MGST2 TTF1 UPRT GSTO1 HEXB MAPK3 SIRT2 PSMA6 DAZAP1 PARK7 BABAM1 ZCCHC17 NPC2 GPAA1 CIAO2B KRCC1 SPPL2A GTF2H1 POC1B NUDCD2 JKAMP PARP9 VPS45 CTR9 ANKMY2 MORC2 STXBP3 MRPS7 FAM13B ATP6V1B2 MTDH RYBP NANS SNUPN EPC2 RACK1 DCAF12 UBL5 VPS16 GCFC2 SMYD2 U2AF1 USP8 TASOR DIABLO MAPRE2 SRPK1 CAPZA1 ATP5MC2 SART1 RBM12 EAPP ACTMAP TMEM183A WDR3 TOR1B HELZ DEK INTS13 SUPT5H NDUFB3 EIF3L CBX1 ZNF558 P4HTM NACA PSMB6 SH3BGRL SRP68 MARCHF7 MARCHF6 RPS6 ZNF766 TSLIG1 PLRG1 TRAPPC2L UBTD2 LRRC37B SNW1 CAPNS1 PFDN5 CHCHD2 SLIRP CTSO GPKOW MTHFD1 SEC61G ZNF84 GAK GINM1 HEXA RNF149 COX6C FAM156A GUK1 MEMO1 TMSB10 RNF13 RBMS1 AIMP2 TSPYL1 PUS3 SUB1 TMEM248 BMPR1A TOMM34 PRPSAP1 CLTC TMX3 PPP1R21 RNASEH1 CDK2AP1 TMEM109 BCAP31 DRG1 ABHD4 TBC1D10B EFTUD2 AGTPBP1 SLC38A2 WDR75 ZNHIT3 SCAMP2 ATP13A1 FNBP1L RPL26L1 MAP3K7 PSMD10 TRIM26 ABHD16A RDH14 TDP2 EIF4EBP2 HSPD1 BOLA2 PAN2 KAT5 VTI1B COG2 ACTN4 TTC17 C2CD2 DPAGT1 USP14 YARS1 PEX11B HMGB2 HSP90AA1 SAAL1 SNX9 PEX2 RAE1 COPS6 STRAP UBR5 PRORP DIS3L BTAF1 TM9SF3 ELP2 CLOCK DMXL2 MPLKIP FN3KRP TM2D3 CWC15 MPST RPL37A MTIF2 PDPK1 SRP19 NSRP1 CAND1 MCEE GDI1 THAP11 MED19 ACTR10 TOR1A BRK1 YTHDF2 RPL12 PSMB4 C8orf33 GNB1 CUEDC2 NAGK NUP214 CAPN2 PANK4 FBXO21 RAB9A RABGAP1 TMEM126A NELFE FIBP SLK VCF1 MRPL24 NOA1 RWDD1 SNRPB2 NDUFA10 RXYLT1 RAC1 HEATR5B DDX59 TM2D1 MPHOSPH10 ACTG1 ATP6AP1 MOAP1 TXNDC17 RPS15A PSMB2 TMEM147 FAN1 ZNF384 AP4B1 BRI3 EIF4A3 NUP107 LYSMD2 TTI1 SNRPC H4C3 PSMA1 MRPS21 ZNF410 RPL27A MAGED1 PFDN2 RNF7 LETMD1 COA6 TSLIG3A LLPH CWC27 RGL2 ALDH9A1 DPP8 GPATCH1 MRPL54 LAPTM4A THOC2 DHX36 NUDC SNX2 RPN2 SF3B6 POLD2 AAMDC LYPLAL1 RBPJ CTNNBL1 GAPVD1 COX18 TMBIM1 IL10RB NRDC RBM6 AP2S1 METTL18 GLG1 TMEM94 DUS1L PTPRK EPS15 OAT RAB10 MAGEF1 DPM1 ARL2BP ARPC5L MRPL18 RIC8A ATF7IP WDR45B ACP2 PRPF38B TMEM9 PHIP PTTG1IP NEDD8 ATXN10 FAM193A NELFA TBCA RAB1A PDCD6 PPP1R11 PPP6R1 MTPN ZRANB2 NUBP1 DCTN4 PCBP2 PPP1CB RPL41 STX12 SNRNP70 C2CD5 SRSF2 ASNSD1 SQOR DYNLL1 VKORC1 SF3B5 NDUFAB1 EIF4B ATG14 MTCH2 C5orf15 FBXO42 ITM2B TOGARAM1 PTK2 UGP2 KRTCAP2 IDH3B HAUS3 TUT4 SMAP1 YJU2B RPL17 PPP3CB MPC2 PUM1 TUBB4B CCT6A SMARCE1 NCK2 CALCOCO1 ZMIZ1 ZC3H14 RNF20 ZC3H7A MRPL47 XBP1 PRIMPOL EFCAB14 RND3 UBE2V2 CHCHD4 NOL7 DDRGK1 ABCE1 URM1 VGLL4 SELENOF ATP5MK LRRFIP1 R3HDM2 USP7 BLOC1S2 CHMP7 GTF3C6 SERF2 PSMC1 VOPP1 POT1 BAZ1B FARS2 SH3GLB1 PSMD11 CTBP2 HAX1 MMGT1 BUD31 SMIM12 RPL7 SNRNP35 NOC3L TRIM21 SLC30A9 WDR73 SEC24B UBAP2 PPP2R5E NDUFAF6 MMADHC UBA52 EIF4H ATP5MF GAR1 VPS72 RWDD4 ATP5F1E KDM2B GOLM2 FHIP2A RBM3 COPB2 TOPBP1 ATF4 PLOD3 RAF1 RABEPK TBPL1 CDC16 POLR2F RSU1 THAP12 NIPA2 NFKB1 AQR GTF2H5 BSDC1 COX11 PPP2CA VPS26A ECHS1 ASH1L ZC3HC1 ITGAV PARN HDAC1 TRIM39 HDHD2 COQ10B COX7A2 TSEN34 ZBTB11 SRSF9 CLASP1 NOP14 CLNS1A MRM3 RPS27A SELENOK RNF34 SPCS2 TMEM14B CUL4A SEC61B ADNP2 VEZT APTX TBK1 DNAJC9 MALSU1 VPS11 RPS5 HSD17B12 SKIC2 TMEM126B EXOSC10 TTC27 RPL23 SLC66A2 CDC123 MAP2K1 ARMCX3 MRPL48 ALS2 FAM53C LCLAT1 XRCC6 CCAR1 LRRC59 ARL8B ALG8 RPL10A ZRSR2 YPEL5 DCAF13 GOLGA5 NUDT15 TMEM87A EMC6 CREG1 NUB1 USP4 METTL3 TERF1 EIF4ENIF1 RBM15 COPS2 UBAP2L LRP10 PITRM1 KLHDC2 BEX3 AARS1 PUM2 TCEAL4 HSPA8 PPIL3 ITGAE CHAMP1 YME1L1 NUCLEOLIN BLOC1S1 OXSR1 BIN3 RRAGA TRIM56 STOML2 TTI2 PABPN1 LMBR1L THUMPD1 TCEA1 AARS2 CCDC90B GOSR1 SMARCC2 RSPRY1 GHITM TCERG1 SLC35D4 KAT2A NUDCD3 TVP23B GTF2A2 RPL21 NGLY1 CALM2 PHF10 ARMC10 PI4K2B BTG1 POGZ YIF1A GRN RAB18 FNBP4 GTF2E1 NTAN1 PIP5K1C REEP5 MARK3 KDM3A UHRF2 IMPA1 FASTKD3 TM2D2 COX20 BAG3 LSM6 ABCF1 ATG9A SDR39U1 VPS4A SFPQ RNF103 RPL19 HLA-A GTF2B DDX21 PLPP6 METTL5 TOMM70 CPNE3 TMED10 RPS16 CCNH EIF3C ATAD1 REPS1 RPL32 ZNF529 TRIT1 HMGN4 PSMC6 BFAR APEX1 BOD1 XKR8 MTREX STARD7 SNRPD2 MTRF1L FBL EIF2S1 IPO5 ZFYVE16 PSMD12 RETREG2 TMEM205 GDI2 SEC11C RPS8 HSBP1 PCMT1 FAM114A2 ATP5PD SMARCAD1 ZNF143 APIP SLC35B1 POLE3 TRIP12 MRPS31 SOD1 COQ5 ANKRD27 SNAP47 DNTTIP2 ACTR1B C11orf58 AATF NTAQ1 IFT20 ZNFX1 CUTA MKNK1 RPL26 EIF3E NDUFA5 STAMBP UBE2Z ANXA5 XPC GPX4 VAMP7 SIRT1 TBP SLC71A1 ERH PPA1 MAPRE1 RBM28 FBXO7 ADRM1 GPI ANKHD1 BUD13 EIF3F CAST POM121 EIF2AK4 USPL1 ERCC5 EEF2 PPP3CA CYB561A3 PSMG2 MAT2B SLC25A46 DAP3 LEMD3 CD63 HGH1 TRIP6 POLR1C HERPUD1 OSTC APP ANP32B RPL37 RPLP1 LTA4H ALDH7A1 STK24 DHX16 KHDRBS1 THAP1 DENND6A PHF2 HBP1 TNS3 SF3B3 WDR81 CSTPP1 DUSP22 NXF1 MRPS27 TXN JARID2 MRFAP1 RAP1GDS1 GOLGA7 DR1 MAEA ECD RPP38 RPL36A COX16 RB1CC1 POP4 PSMB1 SNX27 POLR3GL RAB22A TRA2A BCAS2 TMEM60 B2M EIF1B CBX6 FUNDC1 ARMCX1 GUSB RPL11 MED11 C12orf43 CCDC32 UNG PARP6 PRR13 WSB2 DHX33 RNF115 LRPAP1 ADI1 RER1 DROSHA ABL1 TBC1D15 GANAB CLPX ZBTB20 BRD4 RPL35A RP9 IFT46 SUPV3L1 ZNF263 SRSF11 NAXE LSM3 UFC1 OSER1 PRPF38A TTC19 IFTAP ZNF207 SCAF8 SMIM7 SEPTIN7 SUMO4 TXLNA RNF11 RLF INTS8 HNRNPH3 ARL5A RBM39 SPG21 GBF1 EXT2 MUS81 RBM4 UBR2 TMBIM6 CHST14 RPL29 HNRNPLL GPATCH2 TTC31 VPS29 KCTD9 DCUN1D5 ZNF562 FAM8A1 PPT1 ZNF148 TYW2 KHDC4 USP11 NDUFA2 ALDOA CLPP POLR3E FADD SRSF4 MRPL17 PNMA1 TEX10 ARL6IP5 UIMC1 GSTA4 ADPRS TMEM59 WIPF2 COPRS POLB IMP3 NSMCE2 BUD23 VMA22 TMED7 NDUFS4 PCMTD2 RIOX1 ZDHHC6 CERS5 LAP3 PTP4A2 UROD TIMM9 NUP153 TCF12 HMGXB4 TRIM41 BRD3 DDX5 LRRC47 CTBS ZNF200 STARD3NL ACO1 NHP2 SELENOT UPF3A ZZZ3 VPS4B CHD8 VDAC2 R3HDM1 COMMD7 MLH1 CCT7 FBXL12 UBE2E1 NECAP2 AGL UBE2K ATP5ME OSBPL9 ZNF606 RABGGTB RPS21 POLR2H SLC25A20 TYW3 CYTH2 ACOT9 JTB AHSA1 WASHC4 SKA2 ZNF746 STAM IRF3 EXOC1 SHOC2 SLU7 NDUFB1 PRICKLE4 MRPL10 HNRNPA2B1 RPL39 MKRN1 PSME2 FBH1 TMEM208 C1orf122 TRIM44 ABRAXAS2 RPL38 MZT2B DDX27 SNX3 FANCL MORF4L1 RPL4 SIRT7 SNX7 MRPL33 TMEM260 RALY MRPL45 TADA1 CHMP2A GPN2 POP7 PPP4R1 SLC4A1AP RAB13 DYNC1LI2 NDUFC1 PCID2 SCMH1 COMMD1 CTDNEP1 SPCS1 SEC22A RTF2 CGRRF1 TRAPPC2 DCTN6 USP3 PSMD6 FAM234A COPZ1 TSR2 SKP1 PARP16 ECHDC1 CZIB TSPYL4 NFU1 KANSL1 ZDHHC16 XPO6 PGRMC2 TFB1M RHOT1 H3-3A CASP9 RRP15 UBA3 ALKBH6 KGD4 HLA-E RIOK1 PI4KB STRIP1 PREB CAP1 DHX32 PELO KRT10 NCOR1 BTBD6 ZNF692 GCC2 SEC11A RUSC1 RMC1 ARL6IP1 MEA1 TXNDC12 STUB1 SERBP1 SCRIB SEC13 EIF2B1 MTR TXNDC9 SLC9A6 FBXW4 NOL8 RPL36AL CHMP5 EMC3 DYNLRB1 SDCBP NDUFB11 PIK3C3 MYD88 SHPRH CNIH4 DERL2 RAD17 BTBD1 RHBDD1 ANKRA2 TOMM40 PSMD7 PRDX6 EIF4A1 GNPDA1 DCAF6 ARPC3 RPS24 RAB8A AAR2 AP3S1 H2AZ2 PPFIA1 FUNDC2 SMURF2 WWP1 TARBP1 ALG9 DRAM1 MGST3 SUPT7L MAP3K11 CAMTA2 USP33 CHPT1 CUL1 EEF1D MFSD1 AASDHPPT UBA1 IGBP1 CFAP20 SURF4 SSB ACBD6 ADSS2 NCOA4 CMPK1 DDB1 PSMA4 CCNC RSAD1 RRAGC VRK2 PI4KA UBE2L6 SEC24C MKNK2 CRNKL1 UBB FERRY3 NGDN WDR26 RAB1B RPF1 HDGF PSMC3 TMX2 ATP6V1E1 GOLGA4 ARCN1 SDF4 RCC2 HEBP2 PIGF B4GALT3 BAG6 PNN PGLS SERINC3 UTP14C ADSL MBD4 CD81 THOC5 EID2 SLBP CMTM6 USP15 MNT COX4I1 PCNP FKBP2 RALB SUCLA2 UBE2E3 PIGG PHB2 MED29 SUMF1 MRPL22 MRPL36 LEPROT DCTN2 ANKRD46 RMDN1 ETF1 EMC2 CSDE1 WDR44 RPRD2 ADD3 PSMD1 ARAF DNAJC24 ZBTB5 RPIA LMBRD1 HMGN1 SHISA5 PPP6R3 HSDL1 YIPF6 DYNC1I2 CRBN PRCP HNRNPK DCP1B PDZD11 KYAT3 SETD7 DUSP11 ACVR1 RPS18 PGM1 NAA10 CBX3 PSMD14 RPA2 HAUS1 TRAPPC8 NDEL1 RTRAF CNIH1 EDEM1 PINK1 ABCC10 ARMCX6 BIRC6 RNPEP PRDX1 MICU2 AFTPH UPF3B TALDO1 TXNL1 ACAD9 RPL18A PMPCA RPS4X LSM14A EI24 AP2M1 RPS13 TNPO1 PTRH2 PPP1R7 CCNI DUSP12 GTPBP6 HSPE1 GTPBP10 MMUT ILK OS9 ROMO1 DUSP28 NT5C3A CSTF3 CNEP1R1 CCNQ NSMCE1 EIF3I CDK5RAP1 TTC1 TBC1D8 KIDINS220 TXN2 STX10 EEF1B2 STX4 HARS1 SDAD1 NOP56 IFNGR2 SCFD1 MAP3K4 HNRNPA0 YWHAQ S100PBP HECA VPS28 UBQLN2 TARDBP PJA2 LCMT1 MRPL15 UTP11 BORCS7 BMI1 HPF1 SLC35B2 RNF130 ITGB3BP SS18L1 MRFAP1L1 RPL14 GET1 DBI EIF2B5 COX7A2L KRAS PPIG RRP36 CKS1B CIRBP HLA-B SNRPA RPL24 SCAMP3 TXNDC11 SNRPD3 JOSD1 UTP6 RPS25 FANCG ECHDC2 CCT5 HINT2 KIN INTS3 GNPAT CCDC127 TXNDC5 UBP1 TMEM11 MTIF3 C12orf57 GTF2E2 TMEM165 TRMT112 CYB5R4 TRIAP1 TARS1 TCTN3 NRM CREBL2 OPTN LMAN2L CNPY2 ATP5PB SUSD6 BAZ2B IARS1 ARPC2 PIGT CAMLG RTCA DYNLT1 BCS1L C17orf58 NDUFB6 OFD1 GORASP2 SUN1 EIF6 SHLD2 PPP2R3C XKR5 FTH1 MAF1 DENR KIAA2013 RPS20 MAML1 CNOT6 COPS4 HSP90B1 TRAPPC3 MAN2B2 KANSL2 DYNLT3 STAG2 VTA1 SNX6 NOB1 PPOX PAPSS1 CASP7 TMEM258 KLHL8 RPLP0 CYFIP1 NDUFB4 ZNF136 CDC26 LRMDA PARL PSMC2 PPP1R2 TATDN1 TMEM39A TMEM167B LAMP2 VBP1 CDC23 C2orf42 KAT8 ZFAND5 CLK3 GOLGB1 YTHDF1 CDK4 SEC31A SNAPIN YWHAB PFDN6 EIF2AK1 RPL13 ATP5MG RBM5 AHCYL1 RNF4 ATP6V1G1 LASP1 ADO PSMA5 SRSF7 PPP6C SSR2 ERP29 ZNF706 TRIM24 EIF3D PSMC5 SF3A3 GOLGA1 SMIM19 SELENOW INTS12 RSRP1 TLK2 KDSR EIF3H CUTC RPS7 CCT8 RASA1 TDRD7 RPL6 PHAF1 HINT1 UFD1 TFG DHX29 ADAR KRABD4 ANAPC16 DNAJA3 SAE1 EBNA1BP2 CRTC3 TPRG1L DNAJC7 FAM32A C14orf119 SRP9 EIF4A2 FBXL3 ADCY6 SARNP FAU LAMTOR3 EXOSC8 ZNF665 HK1 LRRC8D PSMB3 TERF2IP RAB32 NDUFS6 NKIRAS2 RAD23A PA2G4 TUSC1 RNF220 CPNE1 LCOR PJA1 ADNP ATP6V0E1 PTDSS1 CLP1 KIAA1191 GGNBP2 DHX15 TENT4B STAU1 KCMF1 NPTN

Column: 1471-2105-10-42-S2.xls-Sheet1-exp0_lung
Genes (1937): PRPF38B MRPS33 INTS9 UPF2 FTL PSMD12 ANXA5 PDIA6 NUDT9 C12orf57 NSRP1 HAX1 CNEP1R1 SELENOK ATP5MJ SUMF1 SIRT7 SNRPA TCF12 BUD13 TMEM248 RPL7 POLG2 POLR1H MTMR4 SFT2D1 EFTUD2 NDUFB4 RBM39 ERLEC1 HARS1 TYK2 PPA1 ATP5F1A KDM2B NOP10 EIF2S1 NHP2 ACAD9 ASH1L PDIA3 CWC25 BET1 RANBP2 C9orf78 FAU RPL23 NIT1 CDC23 REEP4 CLOCK COPS5 MAP3K11 STAG2 PPT1 CCDC28A HDLBP FBXO7 KIN LMBR1L BCL10 CAMTA2 RAC1 EIF1B GSKIP COX10 CHAMP1 TBP KLF10 OXSR1 DUSP28 CHRAC1 ATG4A NANS ATP13A1 NDUFV2 TMEM39A DEK DDX5 CDKN1B ZZZ3 SLC25A39 COPB2 RPL23A RAB2B RPS25 STAM PUM1 PCGF6 UROD MMGT1 SELENOF TOMM70 AHSA1 TMEM50B TAF1D COPS2 FDPS RNH1 LAMTOR3 GOLGA1 CCNB1IP1 UBE2I OPTN CRADD C1D MRPL33 ANKRD54 PDZD11 CRTC3 WDR73 CSRP1 SNRPC WDR47 EMC2 CAPN2 TGDS URM1 MAPK6 COPB1 ELMOD2 NACA RPL17 ZNF558 PITPNB TMUB2 IMPA1 LRBA TMEM115 NDUFB6 ARPC5 MORF4L1 SERBP1 RPS29 AUP1 SURF6 CYB561A3 NARF NAT10 UQCRB GTF2H1 UFC1 SLTM CHTOP DCTN2 RPS19BP1 RAP1A HECA SRSF11 PMS1 ATRAID DUSP12 UBA3 SSR2 EIF3L APMAP SUPT4H1 DAD1 ZNF337 VGLL4 RNF7 KATNA1 USPL1 FSAF1 DHX29 NIPA2 ALDH9A1 ADRM1 TIMM8B POLR2B VPS4A RMC1 RAB1A THAP11 TDRD7 RNF20 CBX3 TMEM167A ARFIP2 ZNHIT1 TMED10 COX18 RABGEF1 PPP1R21 ICMT CAPZA1 GNB2 GABARAP STAU1 DOLPP1 CTR9 ROMO1 SND1 SRSF5 FBXL12 CLNS1A HNRNPH2 UFSP2 PRDX6 SUCLA2 AASDHPPT RPLP1 ACTR6 TSR2 SRM BCAP31 ATP5MK MRPL47 FICD CD81 TCTN3 RPL41 STX18 RRAGA SCP2 PFDN5 ERAL1 TSG101 MRPL34 DDX47 SNRPG NKAP RPL30 NOC3L VPS11 CD63 TERF1 NOA1 GPBP1 SMIM12 AGL RPF1 POT1 KIDINS220 SERPINB6 LEMD3 MRPS22 PIAS1 GPX4 MPST TARS1 PDSS1 COMMD7 GOSR1 ERCC5 VMA12 TENT4A BORCS7 RWDD1 NGRN CDC16 SH3BP4 MRPS14 ZNF143 NUDT5 EEF2 DCTN6 MGST2 ATP6V1B2 XKR5 PHF13 MPLKIP MRPL27 BIN3 UBA52 RCC2 DDB1 BCAS2 CALM2 DYNLT1 CHD8 PMPCB HSD17B10 DCK TSPYL4 SPCS2 HSP90AA1 CHCHD3 HLA-A COX6C PRR13 LAPTM4A GNPAT EIF4EBP2 PACSIN2 TRIR PSMA3 SUPT5H PPIL3 HACL1 IMP3 DYNLL1 SEC61G RPL36AL MAML1 FNBP4 MKNK1 CNDP2 PPIP5K2 BCL7B GLRX2 COX7B TSPYL1 FAM234A DYNLT3 VMA22 DHRS1 CAST RSAD1 XRCC6 ATP5MC1 PCNP SLC30A9 SLC25A3 SSB HS1BP3 RNF139 FAM50A PLRG1 SDAD1 CAPNS1 MDH1 ZCCHC3 RPS27 ANKRD27 CUL2 PPCS CLPP FIBP UPF3A HMGXB4 METTL3 ETFA GINM1 NEK4 PLOD3 GLB1 UBP1 RPL7A MORC3 SRP54 EPC2 JOSD1 NDFIP1 GTPBP10 ZNF212 KIAA1191 TAB2 COMMD8 NDUFAF2 RPAIN ARL6IP1 MCUR1 RTCA TRMT112 TMEM183A DYNLRB1 MTRF1L ZFP1 RAB1B SYVN1 IER3IP1 IBTK JARID2 ATP6V0C ANKRD49 YY1AP1 DR1 HELZ RPS5 PFDN6 GRHPR RBBP7 SUN1 NT5C3A TRIP12 YIPF1 CRELD2 SNX2 NGLY1 MANF KIAA2013 DDX50 PARP4 DUS1L ZCRB1 PSMC5 DNAJC9 ZFYVE26 KLHL8 EIF3G SLC66A2 RBM5 HMGN3 SCAF8 IRF3 FHIP2A CHMP7 STAMBP WWP1 PLEKHJ1 WDR3 MTCH1 TXNDC11 CTDSP2 ADNP SLC25A5 TXN2 MRPS31 COXFA4 SMIM19 TXNDC12 ALG6 NSUN4 HNRNPH3 STRADB HEATR5B USP14 MTPN MTMR14 WIPF2 FMR1 EIF3E TCF20 MRFAP1 GALNT11 NAP1L1 RETREG2 ISOC1 OFD1 ATP6V1H NAT9 KYAT3 INIP USP15 MNT ATXN2 MTR APTX GHITM DCAF13 LRRC37B SSR4 TMEM134 COMMD3 CTBP2 PRDX3 RMDN1 UBAP2L SMARCD2 UBTD2 EMC7 GUK1 SMNDC1 PHKB CEP170B UNC50 MXI1 RAD17 LONP1 EEF1E1 DPM2 PYGO2 RPL35 KATNIP TMEM258 PARP12 SCAMP2 SLU7 TUBB4B ACTR1B F8A1 MARCHF7 GOT2 COMMD1 APPBP2 EIF4B MMUT RPL35A ANKRD13A IDI1 GAK FLII COX16 YJU2B NUDCD3 CWC15 LAMTOR1 PIGU RPL9 ATP6V1E1 UBR5 PRORP ASNSD1 CTSA RSL24D1 PCK2 TIMM10 PAPSS1 ADIPOR1 VPS16 RMDN3 PPP4R1 STARD3NL VDAC3 DRG1 SNUPN AP2B1 RNF115 MRPL10 ATF7IP NOSIP RNF103 HERPUD1 CWC27 CNPY2 LYSMD3 CUEDC2 EXOC1 SLC20A1 TM2D3 DHX16 RPIA SELENOS KDELR2 PJA1 CCDC43 UBE4A TOP2B RFC1 NDUFB2 SIRT2 NFKB1 LARP7 COX6A1 GLOD4 RAP1GDS1 UBE2E1 EIF3K GNL3 PABPC4 TRIM32 PTTG1IP UBQLN4 ZNF451 MED19 RNF111 TMEM50A RBM12 XPOT GRN CNOT11 PDIA5 C1orf52 OSBPL9 CNIH4 THUMPD2 PSMB7 CMTM6 DNAJC1 THOC2 PSMD13 SYF2 IER2 TARBP2 TMEM41B WDR26 MYL6 TMEM167B CLSTN1 PDCD10 AREL1 HGS WDR44 PTPN9 ZDHHC18 SLC25A11 NSMCE4A ADPRS CAP1 MPC2 EEF1B2 UTP11 SPECC1L PPP3CB NEDD8 FN3KRP NCOA6 C2CD5 NUDC RPL8 SUB1 YAE1 SDHB HDHD5 UBE2D3 METTL5 VTA1 CERS5 CDC26 MARCHF5 RPL5 SURF4 POLR3B NDUFS6 KDM4C AIMP1 MEPCE SAT2 DPAGT1 ZDHHC6 BOLA2 LRPAP1 GON7 MRFAP1L1 YY1 RPL39 SHQ1 SDF4 CCT3 PSMA6 YWHAQ EXOSC8 BNIP3L HDHD2 RAB13 TMEM69 GCC2 GLRX5 MYCBP2 NT5C3B TM9SF2 TTC31 TUBA1C DUSP11 SMPD4 VPS26A SLIRP RFNG ZNHIT3 DMTF1 PSMD11 EDF1 RRAGC CKLF SERINC3 DDX59 SERTAD2 CCDC32 FBXO21 COX4I1 BTF3L4 AP3S1 RPRD2 NAE1 CMPK1 XKR8 PREB EIF4A1 ARAF PHAF1 HDGF HMGN2 POP5 MRPS11 PSME1 RPL13 ARL8B GGNBP2 KCMF1 RPS3A NDUFC1 ARV1 HSPA8 MRPL32 AZIN1 HSPA5 CNOT2 MAP4K3 RPL29 TUBB NUP37 HNRNPC TPT1 CRBN SELENOW CGRRF1 ABI1 SRP19 MOSPD2 DYNC1LI2 NSMCE1 MOB4 PMPCA YTHDF2 PIP5K1C ARF4 LASP1 ARMCX6 HK1 MGRN1 RPL21 IARS1 IMPDH1 EI24 CLASP1 HMGN4 C14orf119 NOP58 TMSB10 KARS1 PSMD10 RBM7 STRIP1 CRLS1 ZNF627 MRPS21 GET3 NDUFA2 PFKL NECAP1 DPP8 ACVR1 SUCO RIOX1 COPS3 FBXW9 SP2 PSMD6 CDK5RAP1 NGDN EIF3H SPG21 RAF1 RNF34 ARL1 UBA1 MYD88 HSD17B4 CLK2 GLO1 NAXE RACK1 MRPL21 PPP4R3B SRSF4 COG2 UQCRFS1 RNF10 PRCP SPPL2A MICOS13 ZNFX1 ATP6AP2 NAGK WSB2 TTC27 EXTL2 PPP3CA ZBTB2 PSMC6 SNRPB2 FEZ2 RTCB CCT4 DDX56 PPWD1 RTN4 SPTAN1 RPL12 NRDC FARS2 PI4KB RPP38 RAB21 LSM6 NDUFV1 RNF11 ABHD17A PPP2R5E ATF4 HNRNPAB FAM222B PGRMC2 CSDE1 TBC1D2B CREG1 TM2D1 HEXA EIF3I SLC25A44 ACADVL ILF2 PPIG OXSM CDK5RAP3 TMEM94 CDK2AP1 KCTD9 VBP1 CCNI HNRNPR STXBP3 CRLF3 IFNGR2 SAP30BP PRPF38A LYSMD2 PCF11 TFB1M UXT SUPT20H BFAR TRAPPC8 COX5A GTF3C3 RPL3 EXOC2 PARK7 PSMB6 RAP1B AEBP2 NDUFB3 CIAO2B MRPL17 SMG8 UBE2R2 GOLPH3 GRSF1 RAB18 RPS16 TBC1D9B TMEM147 PPIL4 CDIPT NECAP2 RABEPK TRIT1 RTL6 CPSF3 KCTD10 SEC24B CHMP2A NDUFA13 EIF4A2 NKIRAS2 SELENOT RPL13A SS18L2 DIABLO MORF4L2 STRADA TUBA1B UBR2 SEC61B MAP3K7 ATP6V0D1 ERMARD SF3A3 CBLB RAB9A FAM8A1 NUP214 RDH14 PJA2 PRDX4 ATP6V1F ADSS2 HSD17B12 DRAM2 TFG MAPK3 CIAO2A LMBRD1 STX10 PHF23 EIF2B2 ZNF16 SLC12A7 MRPL49 TCEAL9 NXF1 SCMH1 TSLIG3A TBL2 TDP2 AAR2 SRPK1 ARPC5L DLG5 HINT1 CNIH1 POLR2F DHX32 RNF14 MAEA MLH1 CCDC50 RNF13 DDX19A FBXO30 NDUFB10 TVP23B TMX2 SERF2 COQ5 OSTC SRBD1 VDAC2 SOD1 PSMA2 PABPC1 UQCRH TMEM263 MRPL1 TBPL1 SKIC2 RANBP9 KIFAP3 RNF149 PAXIP1 IAH1 TRIP4 ATP6V1D NDUFB1 USP38 LCMT1 ATP5F1E PPP1R8 POLR1D TMEM42 ATG9A CYRIB PIK3R4 AIMP2 BTBD1 HNRNPK TNPO1 ANXA7 SARAF NOL7 GTPBP6 MTIF3 ITGAE RPS24 DHX33 TES COA3 FIS1 ACP2 ANKS1A C1orf122 REEP5 ING2 HNRNPF SAAL1 UBR7 HNRNPA1 MTPAP BAG6 PPP1R7 ZCCHC17 PRDM4 JAGN1 NELFE BTAF1 ENY2 CS COASY USP4 PPP6C KIF2A PRPSAP1 RBM15B MTA3 PTGES3 TRAPPC2L BRK1 SEC24C ATP2A2 SUSD6 C11orf58 HEXD VEZF1 KAT5 RAB11FIP5 ME2 MZT2B MTFP1 NUP85 VPS36 ZMIZ1 CCDC90B ABL1 RPS26 UBB NDUFB11 PHF2 ZNF830 SCLY C8orf76 TMEM43 BIRC2 NDUFS4 COX20 DENND4C LSM8 YTHDF1 NDUFAF5 COPZ1 CDC123 IPO13 PSME2 MRPL52 AIP LRRC59 COG4 EPS15 ACADM C17orf58 TMEM59 ATP5ME PEX3 UFD1 SLC4A1AP STUB1 GOLGA4 HDAC1 LTAP1 TRIM26 NUFIP2 ECH1 CHMP5 KAT8 PSMC3 STX12 IDH3B EMC3 UTP14C GCSH DDX39A TM9SF3 TMBIM6 SEC31A EIF2B1 UAP1 GTF2IRD1 MMADHC P3H1 CHTF8 ERH POGZ TRMT13 LRRC40 RPS27A PABPN1 CAND1 RWDD4 PMF1 CRYBG3 ADI1 SNRNP70 SDF2 RPL4 MAP2K1 ABCF1 DBI CUL1 QTRT2 MRRF PEX11B TACO1 KRTCAP2 RHOT1 XPO1 CYFIP1 RECQL SAP130 MED11 HEBP2 ERBIN JKAMP BANP RPL15 RAMAC MRPL36 ZFAND5 NCOR1 ANAPC4 RPL27A CALCOCO1 MTHFD1 ZNF706 RABGAP1 CCAR1 ZNF274 ADO ARPC2 C1orf198 POLR3GL PPP6R1 UQCRC2 TUT4 STX8 KLHDC2 MRPL20 COX11 IMMT LDHA TIMM9 SART1 MIEN1 SHOC2 ATP1A1 NPLOC4 PRICKLE4 NISCH SLBP AQR ATG5 FTSJ3 PNPT1 MRPL24 FAM53C ANKMY2 MYDGF AATF RPS6KC1 KHDC4 CETN2 UXS1 ERP29 APEX1 NOL11 HMG20A RPS20 SNAP47 MRPS6 RAB8A UTP18 PPP1R11 SLK EIF6 RPF2 ZFYVE27 TTC19 GABARAPL2 TRIM21 VTI1B SDCBP SEC11A HPRT1 NUCLEOLIN USP3 RABAC1 DNAJA1 BZW2 ZC3H15 HNRNPA2B1 PSMD14 RRP36 AKAP8 S100PBP VPS52 SLC61A1 COA4 TRIM39 LONP2 CLIC1 MRPL16 RBMX KDSR INO80E UBQLN2 TMX3 STRAP ARMCX3 SF3B6 RPS18 DGLUCY VPS29 GANAB TRAPPC3 NUB1 ZNF189 CDKN2AIP LRPPRC TMEM14C VPS28 ANAPC10 NDEL1 TMBIM4 RBPJ PCBP2 VCP TBC1D10B MEN1 SEPTIN7 SMARCC2 INPP5E TRAP1 STK24 PIGG GNPDA1 ETF1 FAM193A BRD4 QRICH1 GOLGB1 MUS81 EIF2AK1 PI4K2B SCAMP3 FAM53B UBE2Z CIRBP PSMG2 MTCH2 ANAPC13 GTF2B B2M ASH2L KIFBP COX7C FHIP1B MANBAL UIMC1 LSM10 GTF3C6 SLC25A20 TMEM128 TAF9 ACTR10 MTX1 RPS7 BRPF1 FBXL3 GARRE1 SMARCAD1 C19orf53 SMARCB1 HYOU1 PUM2 SLC26A11 RPP25L COP1 ACTR3 NDUFA12 ARPC3 VPS25 NDUFA9 CHMP1A RPL31 CRNKL1 ARCN1 RNASEH1 HCCS USP7 SHISA5 HEXB DEDD2 RRP8 NUP54 ECHS1 RPS6 HNRNPLL SHLD2 PSMB5 ZNF384 PTPN1 AKR1A1 RBM28 TYW3 PABPC3 COPRS NFU1 THUMPD1 TAF7 RMND5B POM121 NARS1 SUMO4 PARP16 MAT2B ALG2 ZDHHC16 RAB7A CTDSP1 COX7A2L SRSF2 SDHD EEF1D PSMB2 ATG14 NTAN1 BLCAP NELFB IK NDUFA3 SPAG7 COPS6 PSMC2 COX7A2 KRT10 PARP6 PINK1 SEC13 TAF6 LAMTOR5 DCUN1D5 FNTA MRPL53 ORMDL2 IKBKG TOMM20 METTL22 MRPL54 WBP2 DROSHA RPL24 TMEM109 ISCU C2orf42 UBE2E3 IVNS1ABP CDK12 ZCCHC10 CASP9 RSU1 KIAA0753 ZNF207 ABCB7 HMGN1 PDCD7 LGTN IARS2 MDH2 TCEA1 ZDHHC7 MICOS10 NDUFAB1 RNPEP RPS15A CLK3 AARSD1 ATP6V1G1 WASHC5 MKRN1 DERA ANKHD1 AP5S1 GBE1 DECR1 SLC71A1 FAN1 RAB10 TLK2 RBM6 DEXI CTCF MRPS18B ATXN10 METAP1 CHORDC1 ALG8 ZNF410 PPP2CA U2AF1 TSLIG1 OBI1 ZBTB20 COG5 CSNK2B DDRGK1 BMI1 DAZAP1 C1orf35 SACM1L ANAPC15 ISCA2 ZC3HC1 EIF2AK3 DYNC1LI1 MRPL46 WDR45B GTF2A2 RPA2 MRPS7 NCKIPSD TTI2 HSD17B7 AP5M1 YPEL5 WAPL NUP153 SLC35B2 PIGP NT5C2 LRRC47 ATAD1 EIF4ENIF1 ELOVL1 XPO6 SIRT1 EIF2A TRIM44 RPP21 NDUFB9 GPN3 PTPRK AFTPH LRRFIP1 RSPRY1 DFFA GPBP1L1 SNX3 TMEM60 NIPSNAP2 TMEM87A YWHAG R3HDM1 PPP1R35 PWP1 AGK TBK1 RPS8 CNBP OS9 CCNDBP1 POLR3E UBE2Q2 MRPL14 LUC7L3 IFT20 ZRANB2 DENND5A GTF2E2 RB1CC1 CETN3 BABAM1 FASTKD1 CCS COX6B1 SMAD4 TM9SF1 ZW10 SRSF3 ATP5MF RPN2 NSA2 RGS19 RPL6 DENND6A HLA-E LZTR1 ABCB10 SERP1 BLOC1S1 MICU1 NDUFA10 PSMA5 RPS15 PIP4K2C RPS4X CYB5R1 RALY FUNDC2 GBF1 TOGARAM1 HSPA14 TSFM HDAC3 ATP6AP1 COPS4 EFCAB14 EIF4E2 SRSF9 PHB1 HAUS2 PITRM1 NECTIN2 SMAP1 ACTG1 TMEM165 KDM3A MINPP1 RPL38 ABCE1 IRF2BPL RPL11 ATP5F1C TTLL5 CAMLG SUMO2 TMED4 ERGIC3 PUF60 R3HDM2 SRSF7 GNB1 PARN YME1L1 NDUFS3 RPRD1B RTF2 SNF8 PSMA4 RINT1 MRPS35 DENR THAP12 SRP68 MPHOSPH10 MIS12 AHCYL1 GORASP2 TBC1D15 EMC4 COQ10B ZCCHC8 ZMAT2 BTBD6 AP4B1 GOLM2 ARHGEF18 SPRYD3 TMEM11 NR3C1 SRP14 CYB561D2 BRMS1 DYNC1I2 TRAPPC2 CTNNBL1 OCIAD1 KAT7 RYBP HEBP1 SEC22B YARS1 CLTC BAZ2B HIGD1A COX5B AARS1 RPL37 RTRAF NDUFB8 HBP1 DCTPP1 ZFC3H1 NPTN PSMB3 YIF1A SCAP IMPDH2 HAUS3 PSMB4 KGD4 CREB3 CHMP4A RBM23 UBL5 PPP2R2A SVBP EBNA1BP2 KHDRBS1 SLC25A6 UBXN2A SLC35F5 HADHB MRPL15 TSEN34 BRI3 CASC3 NUP107 ABRAXAS2 ATOSA ZNF664 PUS3 KXD1 PHB2 SETD7 CCNH MRPS24 SARNP ATP5PF DYM PSMD2 EIF3F MAN2C1 UTP6 PCID2 GTF2H5 GNL2 MRPL39 BECN1 PPP1CB ACTR1A MRPS2 BMS1 AAMP AUH FBXO25 RP9 VKORC1 RBX1 TRIM28 NDUFA5 TMEM234 WDR83OS C5orf15 FKBP3 SMYD2 HNRNPA0 NSF TSLIG3C ARFGAP3 GPN1 UGP2 TMEM184B MARK3 ZMPSTE24 GOLGA5 ORAI1 FOXJ2 HINT2 POLR2G BOD1 UQCRQ GUSB CLPX SMIM7 FTH1 RHBDD1 ARMC1 NCOA4 PIGC TRAF6 MITD1 BLOC1S2 UQCC2 PDCL3 RPLP0 RPN1 HMGCL RPS21 PIGT MAF1 ATP6V0E1 DNAJA3 GYG1 B4GALT3 ZBTB5 SPOP TPRG1L JTB CLP1 ATP5PD ACBD6 RPL26 TTF1 PSMC1 MAK16 POLR2I AIDA COX14 POLR3C KIF3B FAM32A TXNL1 UQCR10 STX4 PCMT1 TNPO3 ELP4 PHF10 SLC38A2 RPL26L1 CGGBP1 RIC8A PFDN2 CEBPZ AMPD2 DPM1 DDX27 TBCA ANP32B C12orf43 DNTTIP2 FBXW4 INTS4 TMA7 TMEM208 MTREX DDX1 ATP5F1B MBTPS1 RNF4 MICU2 MTRES1 SUPV3L1 RPP30 CYTH2 H3-3A FBXW5 BCKDK SUPT7L TMEM126B SDR39U1 ATP6V0B KANSL1 RPLP2 IFT46 ARL2BP RBM4 HMBS MTDH TGOLN2 TSNAX ATP5PB UHRF2 TOR1A FAM156A SNW1 HYAL2 BCS1L MAP1LC3B PPP1R2 PSMB1 VOPP1 PUM3 INTS12 ACO2 MRPL18 MBD4 DHX15 CASP7 SNRNP27 MMS19 REPS1 LCLAT1 RPL10A ABITRAM TAF10 RNF40 DCTN3 H2AZ2 CCNG1 BUD31 PANX1 GPAA1 RPL19 RPS17 ZNF7 MFSD1 DNAJB6 TMEM126A SPCS1 RPS9 RPS10 RGL2 PSMA1 ITM2B EIF4A3 VCF1 SPNS1 SNAPIN GLG1 TOMM40 FBXO42 UBE2V2 LSM14A EIF4H BIRC6 CBX1 RPL27 TRPT1 AP2S1 TSTD2 GPN2 PPP6R3 GNG5 MAGED1 NSMCE2 POP4 SF3B5 MTO1 RPL18A SERINC1 GDI1 ECD TYW1 CIAPIN1 CCNC USP8 GMPPA BANF1 NPM1 ATP5MC2 CCNQ PGM1 SNRNP200 CCDC12 COX8A SRP9 NELFA THOC1 FBH1 SLC25A32 PCBP1 PPP1CC HPF1 PIM3 SNRPD2 VPS4B VPS45 TMEM9 UBE2L6 NCK2 RUSC1 LEPROTL1 PDHA1 SSBP1 P2RX4 PTP4A2 ARIH1 EIF3A RPS11 EIF3D ZNF263 NDUFA6 CSK ATIC CCT8 NDUFS5 HIF1A RAD21 TASOR BRD3 SCNM1 TRIAP1 SNRK SMARCE1 INTS8 PPP2R3C TBC1D14 RICTOR TOMM34 EMC6 UBC DENND10 SKP1 TXNDC9 NDUFS2 LTV1 TWF2 RPL36A TCERG1 YIPF6 SUMO3 UBR4 FBXO34 ILK NUBP1 LEPROT BUD23 PIH1D1 CCT6A RPS12 PPA2 PSMD7 TNIP1 LRP10 DIS3L HNRNPM CHCHD2 PANK4 RPL34 PPP1R15B RPL32 TNS3 VDAC1 ZNF562 MKNK2 PANK2 CUTA CCDC91 MRPL3 LSM3 RPL14 TOR1B RPS13 GAR1 PRPF18 ADIPOR2 NDUFB5 TPRKB INTS3 ARL2 VAMP7 SEPHS2 CDR2 VMP1 TSC1 TERF2IP CLTA NRM PSMD1 ALG5 ADAR RXYLT1 XPC NDUFA8 ATP5PO HSBP1 RFT1 RPL37A COX17 CERK CHCHD4 POLD3 C6orf120 SLC35B1 SUCLG1 TOMM7 EEF1G MRPL45 UTP3 PLD2 HNRNPDL XRCC5 GALT GSTO1 MFAP1 PKIG SH3GLB1
